Paper: PMC9937472
Gene lists read by software from the paper's tables and supplementary files (Rummagene). Names were converted to human gene symbols, whatever the organism studied; row order is not kept.

Column: pone.0281934.s002.docx-0-Gene
Caption: **S2 Table**  SNVs with high pathogenicity scores (pLI>0.9; LOUEF<0.36) identified in pregnancy losses but not live births.(DOCX)  Click here for additional data file
Genes (27): ATXN7, BRAF, BRPF3, CDC27, COL4A5, DDA1, DICER1, DIP2C, DSCAML1, FBN2, FLT4, HERC1, HNRNPK, KAT6A, MRC1, PDGFRB, PDIA3, PTK2, RALGPS1, ROCK2, SMU1, STK38L, STXBP5, TAOK1, UBR3, USP34, ZNF654
